Paper: PMC13812069 (part 8 of 8)
Source: Rummagene, which extracts columns of genes from supplementary tables. Genes are given as human symbols even where the study used another organism, and not in the table's order.

Column: 41467_2026_77781_MOESM11_ESM.xlsx-treeshrew_stage-specific-Unnamed_6
Genes (764): FAM171B, TAFA1, CCDC15, GRIA1, TANC2, NLRC4, GNAO1, CEP135, PDE11A, MTERF1, WWOX, STARD13, CNTNAP5, FMN2, AKAP11, PHLPP1, COA1, ARHGAP24, PACRG, CDH3, PRKAR1B, ZAN, BMPR2, SMURF1, USP54, CRADD, ANGPTL1, MCU, CHD1L, GRIA4, CCDC38, CDK19, GSG1L, CEP63, NOL4, PASK, DYRK1A, GRK3, NUTM2G, CA10, TAF3, CNTN6, CFAP58, AFF3, CHD9, LRMDA, TRIM33, SETX, RNGTT, DLG5, CAMTA1, HS3ST4, FHOD3, MDGA2, WDFY4, IL1RAPL1, TMC3, SSH2, DRC1, SLC24A5, CNTN5, SUGP2, WDPCP, FHAD1, PECAM1, MEIKIN, SRGAP3, NMNAT2, ZEB1, SOX5, CCDC7, FCRL5, GPX8, C2CD5, SGMS1, KLHL3, SLC71A2, GRM1, NFE2L2, BTBD7, PSMA8, TMPRSS11F, TMEM233, COL22A1, BBS9, ACKR4, CLEC16A, CNKSR3, APP, RFX4, SV2B, ESR1, PEX14, CCDC171, CERS3, RPS6KA5, USP6NL, TAFA2, CADPS, CSMD1, KIAA1328, ABHD12, CSNK2A2IP, PDE6D, FAM178B, CARF, DNAH17, RALGPS2, KIAA1217, ADGB, KANSL1L, GPR15, SKAP2, SMYD3, INSYN2B, SHOC2, PLIN2, FER1L5, NCAM1, DNAH8, KIDINS220, SBF2, PHF14, ZNRF2, NRG2, SOCS5, DGKH, STAG1, ITCH, SNAPC3, ZCWPW1, CELF1, CREBRF, DPP8, RFX8, CNTNAP2, ROR1, EYS, LIMS1, LUZP2, NME8, LRRTM3, LRRC63, CDH20, FRMD5, ARHGAP20, SMAD1, ZNF644, PRIM2, CACNA1D, ZMYM6, RAD54L, ATXN7L1, MYLIP, SH3TC2, GRM8, SCEL, ACBD6, FTO, ZNF652, ATP2B1, RUSC2, GRIK5, RAB30, PHIP, RFX7, MORC1, WDFY2, HECTD4, AKT3, ARHGEF11, AHCTF1, LIFR, KDM3B, PRKACB, ANKFN1, TRAPPC8, FDFT1, TSC22D2, SOX9, KAT6B, EYA1, ZNF347, PBX3, ZRANB3, RUNDC3B, CLIP2, SYNPR, PPM1E, IGF1, TDRD7, DNAJC5B, DPH6, BROX, ELP4, DNAJC13, LRFN5, BRIP1, SAE1, GRIN2B, ETAA1, TBR1, RB1, UBR1, MUC16, ADPGK, DAB1, ZC3H6, MYO5A, HACE1, RALYL, ODAD2, ASTN1, THUMPD1, EPB41L5, CCDC138, FUT8, MYCBP2, SEPTIN12, MCM9, ATP10B, JADE3, SH3BGR, PRKG1, PTPN20, PPP2R2B, R3HDM1, SIMC1, SLC9A9, PARPBP, AK3, ZNF638, FOXP2, CCDC178, ADAM2, SLC44A5, CDS1, COA7, STAC2, CHSY3, ADAM18, ANO4, FHIT, NEBL, CATSPERG, PPP1R12A, LRRIQ3, ZNF407, CUX2, PTPRA, LCOR, PITPNC1, ZC3H12C, MARCHF1, RAD51B, TCF12, ARMC2, BTBD9, AKR1B10, SLCO6A1, CACNA1A, CDK15, MED13L, PCDH17, MED12L, DNAI2, DCC, SPPL3, EVL, STAU2, TTC32, SH3PXD2A, ZMYM5, DTL, DNAJC5, MAST4, UVRAG, GALNTL6, FAM135A, UBR5, GRIP1, TMEM135, LRTM3, CEP126, ACAP2, PKD2L2, ACAD11, AHCYL2, ARID2, CENPP, USP25, GARIN4, ARFGAP3, TPTE2, FAM184A, UST, DNAJC1, ANXA10, SPATS2, CDC20B, RANBP3L, PPP1CB, EML6, PRDM8, CLSTN2, NCOR1, SGPP1, TBC1D5, DNAH6, HEATR5B, SHOC1, INTU, RNF212, ABCA3, PEAK1, DCAF10, SLC9C1, KCNK13, RTKN2, AEBP2, TLK1, PTS, ARHGAP40, NIPBL, EEA1, MYBL2, ARHGAP28, ARB2A, MTF2, VRK2, CSRNP3, CRK, CCDC148, SEC22A, KPNA3, CTC1, ZNF827, FRMD4A, EDNRA, EPYC, SPAG9, VGLL4, CASP4, GXYLT2, HDAC9, LBR, SLC26A8, USP47, PER3, GNAL, GADL1, FBXO11, TMCC1, ZNF326, CCDC175, TMEM108, SDCCAG8, MICU1, SLC25A40, DNM3, KIAA1958, GLCCI1, CNOT10, ATF7IP, COG6, MIPOL1, DNAH14, FBXL17, SLC5A1, MARCHF11, GMNC, SFMBT1, MRTFA, CSMD3, NKAIN2, PDE4B, ASNS, SPMAP2L, PIGL, NAALADL2, TPST1, CEP128, GRM7, SUCLG2, RNF17, ACSM3, OLA1, IQCH, VWA8, TXNDC16, ANKS1B, STXBP5, ZCWPW2, EXD1, VTI1A, CNTN4, ARHGAP19, TDRD12, ATRN, PIK3R3, IHO1, FAM228A, NRXN1, DNHD1, RIMS2, CEP78, NELL1, XPO6, GNPDA1, MEI4, LCA5L, GALNT10, CC2D2B, SRBD1, CLNK, ELOA, IMMP2L, FMNL2, FNIP1, TMEM106B, MICU3, PCDHA1, METTL21A, CLOCK, CTNNA3, STXBP5L, PKIA, YY1, ADGRL2, KIF6, SRD5A1, MLLT10, PHACTR1, DMXL1, HNRNPLL, ARHGAP10, ANK3, CDH6, FCHO2, DEUP1, KCNIP4, HEATR5A, CLTB, GMDS, HYCC1, ZNF438, TULP4, ELAPOR2, RNF216, PHF21A, SGK3, WASL, MYO1H, NAV3, ABI1, GFPT1, SETD2, PTGFR, TMEM217, JARID2, RHBDD1, ATP8A2, MRTFB, RNMT, NTRK2, MTUS2, SPATA16, TAOK3, SLC9C2, ANXA5, DCAKD, ARID4A, TMEM178B, STAT4, NOVA1, STAG3, VTCN1, CTCF, MYH9, BRCA1, HFM1, SUGCT, CPQ, KATNAL2, SLC12A6, EZH2, AIG1, PPP4R4, NF1, PCDH15, SLC40A1, SESN1, NEK9, GRAMD1C, DDIAS, CATSPERD, TMPRSS11E, CNBD1, TM6SF1, CCDC88A, CUTC, RAB28, TBC1D32, CDC37L1, MYOCD, TEX2, KYAT1, FAM227B, ERC2, CCDC192, SLC28A2, KCNQ3, NR2F2, TENM2, CRB1, DENND5B, SYNRG, LMNTD1, TICRR, TMCC3, PRR5, CADM1, TDRD9, WDR62, MACROD2, EPC2, RAD9A, SPAG16, SOD3, GATAD2B, RNF152, PRKCQ, HOXB3, RNF220, DBF4, MGMT, PBX4, ABCC11, COX10, ZBTB8A, HS6ST3, ALDH1L2, MROH2B, VSIG10, CLIC4, TMPRSS11A, NEGR1, LRRTM4, TCF7L2, MYEF2, SLC2A3, TLR4, NUMB, AASS, PDGFD, STKLD1, ME1, TMEM232, NCOA1, ADK, SLCO3A1, EPS15, KMT2C, DCP1B, BBS10, TMEM268, DOCK5, TENT5B, CPVL, TOX3, DIPK1A, DENND4C, KDM2A, VKORC1L1, PIP4P2, PPARD, CCDC60, ZNF280D, TASOR, SYCP1, GPATCH2, KCNRG, BDP1, METTL8, MOV10L1, MEI1, AGTRAP, MYO9A, SRGAP1, ZBTB40, JCHAIN, SHCBP1L, KSR2, STPG2, DNAH7, TLN2, MTAP, SLIT3, SIPA1L1, DZIP3, ECI1, NFAT5, RBMS1, CDH10, RGS7BP, TTLL8, AGBL1, PLB1, ASCC3, NMNAT3, NPAS3, ICA1, DCN, CACNA1E, FBN2, JMJD1C, SCLT1, DOCK2, ATRNL1, CPNE4, NECTIN3, ADAMTS6, ATL1, PATL1, DPY19L2, LYPD6B, COMMD1, CENPE, UTP6, SDK1, TANK, PKNOX1, KIF18A, SKOR2, SLC39A10, ADD3, UGGT2, LRRC37A2, DPYD, ANGPT1, ATG7, CREBL2, PMCH, HMBOX1, PDE7A, ADAMTS12, CDK5RAP2, PIP5K1B, RAB3GAP1, PRORP, ZNF236, ADAMTSL1, SYN3, MROH5, STK3, NEK10, PLAAT1, FILIP1, BUB3, CATSPERE, PCDHA4, SYCP2, BANK1, ARNT2, BPTF, SH3GL2, ABCB4, SRRM4, SLC4A10, CYP11B2, KNL1, STK39, RTN3, ATXN10, CDK8, RBBP8, TTC28, B4GALNT2, DLG2, MACF1, NVL, EIF2B3, DNAJC27, RBM45, MSH4, PIWIL3, P2RX3, POLN, ZCCHC7, CNTLN, ERLIN1, FAM186A, ZFP90, PCBP3, DLGAP2, CDC42BPA, GPHN, FMN1, ACYP2, RPS6KB1, HPSE2, N4BP2, INTS7, RANBP9, MARK2, UBE2U, NAMPT, CD83, P2RY14, AK9, ARMC3, LARGE1, THSD4, CAB39L, SLC25A26, PARP8, SORCS3, CNTNAP4, NBEA, NRG3, TRPC7, CDC27, PDE8A, SRPK1, TNRC6C, ACTL6A, WDR7, UBN2, DENND1B, AASDHPPT, BRINP2, PLA2G10, SMARCA2, ALK, AUTS2, AGTPBP1, ARL15, FAT3, PHLPP2, BBOX1, CAST, MVK, CTNND1, TNRC18, RICTOR, TSEN15, B3GLCT, MROH8, SPDYA, MBD5, AGBL4, PHF3, SIK3, SNTB2, FLACC1, EFCAB5, GTF2I, SPIDR, RPGRIP1L, PFKP, SLC22A16, GPM6A, CWF19L2, CDK13

Column: 41467_2026_77781_MOESM11_ESM.xlsx-mouse_stage-specific-Unnamed_6
Genes (502): ZMAT3, BBOF1, PTPN9, HELZ, HORMAD2, RAB11FIP3, QTMAN, CNTN6, AFDN, GTF2I, NASP, PDSS2, RBM5, CATSPERD, PAIP1, GPR160, RIF1, RBM44, NEMP1, MBTD1, CALR, CDC20B, SUMF2, RBM26, TMEM170A, DYNC1LI2, ATR, SEPTIN12, DNAH12, ZBTB8B, PUM1, SLX4IP, DTL, PI4KB, SMC6, VKORC1L1, SYT1, PHF1, BCAS3, RNF144B, IRF3, PPP3CA, CFAP251, JMJD1C, GKAP1, NTAN1, GPCPD1, SPAG9, CCDC39, BRD3, SHCBP1L, AK9, INO80, PTMA, EPB41L5, ZC3H6, CDK12, ALG8, AKAP13, EXOSC10, ADAM12, NXN, SRRM2, MAPK15, CGAS, NEO1, PIBF1, ADAD2, NCK1, DUSP15, AGO2, PEX13, CC2D2B, DNM2, AGBL1, IMMP2L, CEP85, MEIOC, ANKRD55, NUP210L, PPP2R5E, PKMYT1, GAB2, FEM1C, SPOUT1, UPF2, SDC2, NSUN7, DNAH2, FBXO11, XRCC4, TEX101, KCNK10, NNT, PCBP3, MARCHF11, PDE3B, TEX22, LARP1B, SNRNP70, ALKBH1, URGCP, RADIL, LY6K, ZBTB24, ANLN, SELENOS, SENP2, UBE3C, ESRP1, ELFN2, RSRP1, SFI1, HNRNPH3, NAGK, RAB24, HORMAD1, THOC1, SLC2A3, CDK19, SIK3, CEP126, LPXN, SMG9, ZPBP2, NR2C2, HNRNPA3, NEMP2, SYT10, SPPL3, PSMA8, TBC1D12, MTIF2, TPP2, SMARCA2, PIWIL2, PPP3CC, CDC37L1, LGALS1, UCK2, CUX1, DNAJC1, PHF7, TACC1, OSTM1, MT-ND2, DENND5B, PATL2, SNRNP35, TMCC3, SLC47A2, ROCK1, CEP63, MDC1, TAF1D, GALNT3, EFHD1, ESYT2, FAM178B, MAST2, SLCO3A1, SREK1, GRIA4, SEC22A, TBC1D5, TMEM219, LCN2, KCNAB1, MGAT4D, CAPN15, ISYNA1, DDT, TMEM91, RFX4, GON4L, PTCHD3, KDM2A, CBFA2T2, PABPC1, SERPINE3, R3HDM1, ATF7IP, TARBP2, ZFPM2, KDM4D, GLT8D1, ASH2L, NKTR, ZFR, CKLF, PEBP4, SHROOM3, EPO, STOX1, DNAAF8, LANCL1, ADCY3, USP33, CSNK2A2IP, RABGAP1L, SBNO1, RNLS, DCAF8, CENPP, MYLK, DYM, NEB, WDR93, COX7B2, ADAM32, SPATS2, DNAH8, STYX, CNOT4, FAM227B, DNM3, CCAR1, WDR62, VAMP4, COL19A1, SLC9C1, CEP164, AK7, SPAG17, WDR17, EFCAB5, SUGP2, PIWIL1, WAPL, WWOX, CNBD1, CEP192, CCHCR1, PIK3C2A, ITGB3BP, POLH, STRN3, SLC24A5, TRAFD1, ATXN7L3B, ASXL2, SERTAD2, MYCBP2, CBX7, CFAP65, TRIP4, PTPN20, KCNMB4, TRA2A, HNRNPM, MSRB3, CCDC62, SMIM33, VPS13A, SPAG16, UNG, TOP1, AP1G1, ERLIN1, PHIP, NOL4L, IFT140, GLYR1, RBM39, LIN28B, SYCP2, BRAF, MROH2B, ARHGAP35, SMC2, SETX, STRBP, SRSF10, EIF2S2, KDM2B, UVSSA, CBL, MARK2, SLC9B1, NLK, UQCRC2, CFAP299, RBM6, ECHDC1, CDC42EP3, PWWP3A, ASH1L, MAGI2, ART3, NOP9, LEF1, CIT, CATSPER2, KIF2A, BTAF1, SPATA16, TTC28, NPEPPS, CAPN11, HNRNPR, MAN1B1, PHACTR4, RALGPS1, SH3GL1, TRIM69, ITCH, SH3TC2, SETD2, LRMDA, MRE11, STK38, TOP2A, KIF9, CYP19A1, HSF5, PAN3, KCTD18, LRRC19, MROH2A, NUP205, ERCC6L2, YBX2, CD27, SLC7A14, SBF2, CDC27, PPP1R2, PALS2, ADAM2, ELF2, CCDC88A, USP34, TLK2, PTTG1, TEX261, SH3RF3, AQP9, LRRC71, MACROD2, EXD1, NCAM1, CEP57L1, AKAP8, BOLL, APPL1, BCL2L12, GRIN2D, LIN7A, CFAP74, COX8C, TRA2B, DTX3, PDS5B, SBDS, EPHA7, QKI, ABCC12, NOL8, CCDC178, CBX1, FKTN, AGBL4, SEPTIN2, DEPDC5, MDN1, NUP155, TRIM44, DIABLO, MAN2A2, HPSE2, ZWILCH, DNAI1, GSDME, HYCC1, ANKHD1, PPP2R3A, KCNIP4, ANKRD36, CNTROB, ULK2, TTN, KGD4, EP400, UGT3A2, POMT1, NSD1, PACS1, TESMIN, LUC7L2, HSPA5, PRIM2, CYRIB, GDPD4, KCNQ5, DNAH17, LIMS1, SSH2, SLC26A8, GRIN3A, OSBPL2, RASAL2, ANKAR, RP9, RSPH1, CHFR, CIRBP, GMCL1, ZC3H7A, CATSPERB, FYTTD1, HOOK2, MROH8, STIM1, MTF2, DAZAP1, KCNQ3, DDX11, SYNCRIP, CCDC60, LIN52, TRMT10A, PLEKHM2, CREBRF, CRAT, CCDC148, ARGLU1, HNRNPL, CENPV, SYCP1, PAFAH2, RANBP17, SFMBT2, GOLPH3L, CNTD1, MPHOSPH8, CFAP70, AHCYL2, AMBRA1, TMEM108, CENPF, ARMH3, RHOBTB1, SPATA1, TDRD12, ITFG1, PTPA, USP50, NTM, RFX7, KATNAL2, NKAPL, YEATS4, PLEKHA5, KRIT1, CIZ1, KIF24, VMP1, RBM46, GRK4, MORN1, ANKRD31, TNRC6C, ASAP1, MIF4GD, YES1, FAM135B, ZMYND10, EEFSEC, PAQR8, KNL1, TRIM33, PBX4, DNAH14, ATF2, RFTN2, LCORL, RAB11FIP2, TTLL6, PNPLA7, ARHGAP20, PARPBP, DDX39A, MCMDC2, PNN, STX8, PCYT2, COPG2, RAB28, TOPAZ1, MYO9A, ZBTB20, CALM2, MGLL, TASOR, RB1CC1, USP1, NXPE3, MLLT10, SUZ12, DDX42, DTWD2, CENPC

Column: 41467_2026_77781_MOESM11_ESM.xlsx-Group1-Intersection_of_Stage-Specific_Differentially_Expressed_Genes_across_4_species_human_monkey_tree_shrew_mouse
Genes (6): SETX, SYCP1, SETD2, SYCP2, MLLT10, RFX4

Column: 41467_2026_77781_MOESM11_ESM.xlsx-Group1-Unnamed_1
Genes (18): SLC26A8, SPPL3, CREBRF, SHCBP1L, EFCAB5, EXD1, RFX4, SETX, CEP63, CEP126, SEPTIN12, ADAM2, SPATA16, DNM3, SLC9C1, MARCHF11, ARHGEF1, MLLT10

Column: 41467_2026_77781_MOESM11_ESM.xlsx-Group2-Intersection_of_Stage-Specific_Differentially_Expressed_Genes_across_2_species_human_monkey
Genes (15): KIF5B, REXO5, SPATA22, PNISR, PTBP2, ARHGAP5, SCMH1, ANKRD30BL, CCP110, KCTD19, SYN2, WDR70, RBM46, BUB1, SLC2A14

Column: 41467_2026_77781_MOESM11_ESM.xlsx-Group2-Unnamed_1
Genes (83): CCDC83, BCAP29, FRYL, STARD6, SPATA22, KRT10, ZNF148, TBPL1, WDR70, TMEM254, OBSL1, BUB1, CCDC14, AGO4, KCTD19, CETN3, STK31, EXOC1, PTBP3, REXO5, INO80E, H2AJ, ARHGEF1, CCT6B, CAMKMT, CLGN, HSBP1, FBXL17, STK11, PSIP1, LDHC, IZUMO4, MRPL43, ARL4A, ATP6V1F, SUMF1, RCN2, DNAAF1, ATP5IF1, TPR, IFT74, PTPN22, PDE10A, PPA2, TMPRSS12, MRPL34, COX6C, TIAL1, NEU3, ERI2, DBI, NME5, PALS2, ASRGL1, CCP110, STK33, GLIPR1L1, PNISR, DYNLT2, REXO2, NBEAL1, PTBP2, CRB1, ZNF385D, KIF5B, SLC2A14, ANKRD30A, SAYSD1, LYAR, GLIPR1L2, SH3GLB1, TPK1, GULP1, KIF20B, COX7A2, ARHGAP5, ANKRD30BL, CDC25C, ZBTB32, SLC4A7, DCDC2, ATP8B3, CETN1

Column: 41467_2026_77781_MOESM11_ESM.xlsx-Group2-Unnamed_3
Genes (5): DNASE1L3, TNP1, PRM2, TMEM190, TBX1

Column: 41467_2026_77781_MOESM11_ESM.xlsx-Group3-Intersection_of_Stage-Specific_Differentially_Expressed_Genes_across_3_species_human_monkey_tree_shrew
Genes (10): ANGPTL1, ZNF652, DZIP3, NOVA1, SPDYA, RALGPS2, CNTLN, ADD3, CEP128, SMURF1

Column: 41467_2026_77781_MOESM11_ESM.xlsx-Group3-Unnamed_1
Genes (32): SLCO6A1, CCDC38, DZIP3, NOVA1, ZNF644, FBN2, ADAM18, FUT8, CATSPERE, ASCC3, FAM184A, SFMBT1, RALGPS2, SPDYA, SMURF1, ZNF652, ANGPTL1, CCDC175, SGMS1, CEP128, STK39, DBF4, CSMD3, CNTLN, DNAI2, SLC9C2, HACE1, ZNRF2, SLC12A6, CATSPERG, ARHGEF1, MED12L

Column: 41467_2026_77781_MOESM11_ESM.xlsx-Group4-Intersection_of_Stage-Specific_Differentially_Expressed_Genes_across_3_species_human_monkey_mouse
Genes (9): IMMP2L, STRBP, PABPC1, ART3, TEX101, LY6K, RB1CC1, PDE3B, HORMAD1

Column: 41467_2026_77781_MOESM11_ESM.xlsx-Group4-Unnamed_1
Genes (26): LARP1B, TESMIN, HYCC1, HNRNPM, MAGI2, ELF2, SLCO3A1, PDE3B, PIWIL1, LIN7A, RBM46, HSF5, PSMA8, SETD2, SLC9B1, LEF1, PABPC1, CFAP299, ART3, ZMYND10, HORMAD1, STRBP, CBX1, PLEKHA5, BOLL, ARHGEF1

Column: 41467_2026_77781_MOESM12_ESM.xlsx-Table_S1-Gene_symbol
Genes (8): CCDC197, GYG2, ACTB, PPP1R2C, SLC9C2, CPAMD8, TMEM31, PRTFDC1

Column: 41467_2026_77781_MOESM12_ESM.xlsx-Table_S2-Gene_symbol
Genes (8): SPDYA, NOVA1, CEP128, PPP2R2B, ACTB, LRTM3, SGMS1, FUT8

Column: 41467_2026_77781_MOESM15_ESM.xlsx-Fig_5e-Gene
Genes (7): SLC9C2, PPP1R2C, PRTFDC1, CPAMD8, GYG2, TMEM31, CCDC197

Column: 41467_2026_77781_MOESM15_ESM.xlsx-Fig_S7b-Gene
Genes (7): PPP2R2B, LRTM3, SPDYA, CEP128, FUT8, SGMS1, NOVA1
